Source: Rummagene, which extracts columns of genes from supplementary tables. Genes are given as human symbols even where the study used another organism, and not in the table's order.

Genes (10): GOLGA6L2 ZNF85 ZNF679 MYO9A FOCAD PRB4 HPGDS ZNF99 DMBT1 NEB
Column: 12967_2018_1522_MOESM2_ESM.xlsx-Sheet1-Unnamed_1; 12967_2018_1522_MOESM2_ESM.xlsx-Sheet2-Gene
Caption: Coverage and depth were determined based on all mapped reads and the exome region. Atlas-SNP**2**  Additional file 2: Table S2. Post-filtration variants in family B

Genes (13): VPS37A IL12RB2 MCM10 CEP97 FCGBP MTUS1 SEC31B CDK11A SLC5A2 PHLPP2 ACD ZNF843 SETD6
Column: 12967_2018_1522_MOESM1_ESM.xlsx-Sheet1-Unnamed_1
Caption: Raw data were initially processed by CASAVA Software **1**  Additional file 1: Table S1. Post-filtration variants in family A

Genes (12): IL12RB2 SLC5A2 SETD6 ZNF843 ACD CDK11A PHLPP2 FCGBP VPS37A MCM10 SEC31B CEP97
Column: 12967_2018_1522_MOESM1_ESM.xlsx-Sheet2-Gene
Caption: Raw data were initially processed by CASAVA Software **1**  Additional file 1: Table S1. Post-filtration variants in family A

Paper: PMC5975579
